Paper: PMC5422244
Gene lists read by software from the paper's tables and supplementary files (Rummagene). Names were converted to human gene symbols, whatever the organism studied; row order is not kept.

Column: VetWorld-10-403.nxml--mRNA
Caption: CXCL8, TLR4, and TNF genes noticeably declined in the quercetin group as shown in **Table-2**  Effects of quercetin on the differential expression of proinflammatory mRNAs in bovine neutrophilsIL1BIL6CXCL8TLR4TNF
Genes (6): TNF TLR4 ACTB CXCL8 IL1B IL6

Column: VetWorld-10-403.nxml--Proinflammatory_genes
Genes (5): IL1B TLR4 CXCL8 TNF IL6
